Paper: PMC2242812
Gene lists read by software from the paper's tables and supplementary files (Rummagene). Names were converted to human gene symbols, whatever the organism studied; row order is not kept.

Column: pgen.0040028.st002.xls-allele_test_all_com1-Unnamed_6
Caption: nine SNPs had p-values below 0.005 (specific results for all SNPs are presented in **Table S2**)  Results of Individual Genotyping(52 KB XLS)  Click here for additional data file
Genes (80): ARVCF, ATP8A2, AUTS2, BAALC, CAMTA1, CD109, CHL1, CLSTN3, CNIH3, DDX25, DLG2, DLGAP1, DTNBP1, EGLN1, EP400, ERBB4, ESD, FGF14, GFRA1, GPC6, GPHN, GPR158, GRIA4, GRID1, GRIK2, GRIK3, GRIK4, GRIN2A, GRIN2B, GRM5, GRM7, GSK3B, HTR7, IL10, INTS3, JARID2, KANSL1, KCNMA1, KHDRBS2, LCT, LINGO2, MAD1L1, MAGI2, MAGI3, MFAP1, MGMT, NOL4, NRG3, NRXN1, NTNG1, NTRK2, OPRD1, OR4B1, OR8D1, PDE7B, PDLIM2, PEPD, PI3, PI4KA, PLCXD3, PPP1R16B, RCBTB1, RELN, RTN4, SEPTIN11, SH3GL2, SH3TC1, SIPA1L3, SLC25A1, SLC4A4, SLIT3, SNTG1, SSTR4, ST6GALNAC3, TCF4, TMEM255B, TRAPPC12, TRHDE, TTC7A, ZNF560
